Paper: PMC9101082
Source: Rummagene, which extracts columns of genes from supplementary tables. Genes are given as human symbols even where the study used another organism, and not in the table's order.

Column: plants-11-01257.nxml--Group
Caption: identified from the 94 accessions as having identical SSR marker profiles within each group (**Table 3**)  Putative redundant pomegranate accessions according to the genetic profile of the 19 SSRs used in this studyG1G2G3G4G5G6
Genes (5): PRB3 BAG6 C6orf47 CLIC1 GPANK1
